Paper: PMC9809319
Gene lists read by software from the paper's tables and supplementary files (Rummagene). Names were converted to human gene symbols, whatever the organism studied; row order is not kept.

Column: 41597_2022_Article_1885.nxml--Label
Caption: Table **8**  Payment information labelsG1G2G3G4G5G6G7G8G9GA
Genes (6): BAG6, PRB3, C6orf47, MSH5, GPANK1, CLIC1
